Paper: PMC6436655
Gene lists read by software from the paper's tables and supplementary files (Rummagene). Names were converted to human gene symbols, whatever the organism studied; row order is not kept.

Column: fj.201801625R.st1.docx-0-Gene_Name
Caption: Two lists of 331 and 136 genes/transcripts were reported in 2 supplemental tables, respectively (**Supplemental Tables S1**)  Click here for additional data file
Genes (326): TMX4, SRPRB, TNRC6A, TNRC6B, ANXA1, PRKDC, F2R, TAB2, TGFB1, SMC1A, CCL20, MYC, ISG15, PCBP2, MEF2A, ZMAT3, RHBDD1, AGO4, PRKAA2, TRIM26, ADD1, TP53BP1, HSPH1, PSMD3, TNFAIP3, HSPA4L, DNAJB4, SREBF2, PSMC3, MAP3K1, SOD1, XRCC5, FOXO3, UBR5, CCR6, AMFR, PLK1, SRPK1, CCR9, NRAS, SQSTM1, CD83, FOXM1, POLR3B, EPHA2, BMPR2, SGK3, CD40LG, CUL2, IRS1, DTX3L, MOAP1, ABL1, NF1, SRPK2, BID, RFC1, TIPIN, NMI, CCND1, ITCH, PPIF, HYOU1, REV1, MAP7, KRAS, NBR1, TRIM22, IL12A, ERBB4, GCLC, HSP90B1, ULK1, UBE2W, TLN1, DERL1, ADCY9, TGFB2, SUGT1, RAD54L, RORA, PKD2, TGFBR1, BRCA1, ATF2, CREBRF, WNT5A, BCCIP, ACTL6A, HSP90AB1, HSPE1, RAD9A, TAF1, APEX1, CD84, RHOB, DUSP10, IFIT3, PPP2R5D, MIA3, MAPK1, FANCF, YAP1, CFH, HSPA8, GTF2H3, UHRF1, LRRFIP1, PSMB5, CCAR2, EIF2AK3, CLSPN, SESN1, CD86, EDEM2, HERPUD2, ERRFI1, HIPK2, STAT1, MDM2, MSH2, TLR4, ITGB2, SGK1, RNASEL, SNN, ATRX, PEA15, TMX1, ECT2, RPS3, EMSY, MAP3K5, SUPT16H, DDX3X, MCL1, WFS1, CTNNB1, HERPUD1, BTG2, PIK3CA, PTGS2, TFF3, WASL, XRCC6, ERBB2, IFIT5, FANCI, RNF168, PRKAA1, TRIP12, PDCD6, TUBB, GATA3, ZNF148, ATF6, MACF1, IL1B, CHORDC1, PIK3CD, PTEN, MALT1, E2F1, FAS, TOP2A, IFIT1, TOPORS, SOD2, APC, BRCA2, MYBBP1A, STK11, FAM111A, POLR2E, IFITM3, UBE2T, EGFR, BRK1, TNFRSF10B, FADD, CDK9, GSK3B, USP1, YOD1, JMY, SOX4, CLOCK, AGO1, SERPINA1, SOX2, AKT1, HSPA1A, RSAD2, FNIP2, IFITM2, BAIAP2, HUWE1, DDX60, RPS6KA3, POLR1C, BAZ1B, BACH1, BABAM1, TAB3, GAB1, LY75, PARP1, FOXN3, PTX3, TP63, MTARC1, DDX1, PTK2, MRE11, CTDSP2, PIK3R1, IFI44L, MAP3K7, RAD23A, TBK1, ACTR2, CXCL8, ZBTB32, ADAM9, AXL, ASNS, MR1, CXCL10, VEGFA, IRF7, POLR2A, TLK2, TPM1, WASF2, USP47, CRK, BAG6, MDM4, CAPZA1, PIK3R2, IRAK4, DOCK1, RAB1A, IRS2, HSF2, ATP2B4, SMC5, AGO2, SMAD7, RPS27A, TXNIP, CHST1, MAP2K4, TRIAP1, C1RL, HAS2, UBXN4, BCL2, AEN, ZBTB1, OASL, TP53INP1, SMAD4, SETX, KIF22, PELI1, HSPA5, JUN, TRAF6, MAP2K3, IRAK1, SMG1, NIPBL, MUC1, MAP2K7, SOD3, UBA1, TENT4A, IL10, ACTB, PRDX3, CDKN1A, TAOK1, MAVS, USP7, MBTPS2, PARP9, FRS2, PLEKHA1, YY1, PSMD2, CRKL, BCL2A1, JADE1, MX2, KAT6A, IFITM1, MAP4K2, CFL1, SOCS6, RASGRP1, LTA4H, ZNF175, BCL6, CXCR4, CCNA2, IRAK2, SLFN11, CCR1, MSH6, ATMIN, TMBIM6, CD80, REV3L, NFKB1, MEF2C, IRF4, METRNL, PAK2, TLR2, NFE2L1, PRKCE, TP53I11, HSPA4, THBS1, HSPA1B

Column: fj.201801625R.st1.docx-0-Gene_Ensembl_id
Caption: Two lists of 331 and 136 genes/transcripts were reported in 2 supplemental tables, respectively (**Supplemental Tables S1**)  Click here for additional data file
Genes (326): USP7, MAP4K2, CRK, APC, PAK2, TAB2, TP53INP1, DDX1, IRAK1, POLR2A, RORA, TGFBR1, SOD3, BAIAP2, RAD9A, JUN, MAP2K4, STAT1, MX2, PSMD2, CCR6, BMPR2, ADD1, PARP1, BRCA1, MBTPS2, TBK1, WASF2, PTEN, SUGT1, CD83, PELI1, PDCD6, SQSTM1, FAM111A, SMAD7, SNN, HSPA4, RAB1A, ATRX, ADAM9, TUBB, ZBTB1, RHBDD1, ZNF175, PTK2, CTNNB1, ITGB2, ACTL6A, ANXA1, ACTR2, TENT4A, CUL2, CD84, CCR1, RSAD2, IFIT5, IRF4, JMY, GCLC, BAZ1B, TRIP12, HAS2, MALT1, TXNIP, TGFB1, EGFR, AGO4, TMX4, NIPBL, MAP2K3, PRKCE, DUSP10, FAS, RNASEL, HSP90B1, CD86, HSPA1A, PTGS2, THBS1, AGO1, PIK3R2, TNFAIP3, CCR9, BAG6, CDKN1A, TMBIM6, XRCC6, RPS3, USP1, YY1, IRS2, CDK9, WNT5A, BRCA2, ABL1, REV1, BCL2A1, RPS27A, EIF2AK3, PRKDC, TOPORS, NF1, MDM2, TLK2, EPHA2, HYOU1, POLR2E, MDM4, HSP90AB1, MYC, IRF7, PIK3CD, MR1, PTX3, STK11, CHST1, CCL20, JADE1, YAP1, SUPT16H, MYBBP1A, TOP2A, RAD54L, HSPA1B, DDX60, FADD, LTA4H, IRS1, ECT2, TRAF6, REV3L, PCBP2, DNAJB4, HSPE1, TLR2, NRAS, HSPA4L, NFKB1, MAP3K1, UBR5, KIF22, SERPINA1, IRAK2, TAB3, MOAP1, ZNF148, TLN1, SGK1, GSK3B, CD40LG, SOD1, ADGRE5, PIK3CA, TGFB2, ZBTB32, TP53I11, SMC1A, CLOCK, TAOK1, SOCS6, ERBB4, CTDSP2, USP47, NMI, AXL, SOX4, TFF3, TP53BP1, CFH, IRAK4, UBXN4, IL10, ATP2B4, HSF2, MSH2, RASGRP1, MUC1, SREBF2, PIK3R1, METRNL, SRPK1, TNRC6A, CAPZA1, CHORDC1, SOX2, IFITM3, MSH6, C1RL, MAVS, SMC5, IFIT1, PRKAA2, HSPH1, E2F1, NFE2L1, IL12A, CD80, TLR4, IFIT3, EMSY, HERPUD2, BABAM1, TRIAP1, PSMB5, TRIM22, MTARC1, BCL2, CXCL8, TPM1, SETX, SRPRB, POLR1C, ASNS, APEX1, FOXM1, F2R, PPIF, AMFR, FNIP2, TNFRSF10B, IL1B, CXCR4, UBE2T, EDEM2, SLFN11, DTX3L, MEF2A, UHRF1, MCL1, CCND1, AGO2, BCL6, MAPK1, SGK3, KRAS, MEF2C, ACTB, TIPIN, POLR3B, GTF2H3, TAF1, ZMAT3, TRIM26, MAP2K7, ERRFI1, CLSPN, MAP3K5, CCNA2, CREBRF, GATA3, WASL, ADCY9, CCAR2, NBR1, RNF168, DOCK1, SMG1, DDX3X, HERPUD1, SESN1, OASL, RFC1, MAP7, SMAD4, UBA1, FOXO3, PARP9, MAP3K7, RPS6KA3, SRPK2, BCCIP, TP63, PSMC3, UBE2W, ATF2, HIPK2, BACH1, DERL1, XRCC5, HSPA5, CXCL10, PEA15, IFITM2, PRKAA1, AEN, ATMIN, MACF1, GAB1, MRE11, LRRFIP1, FOXN3, CRKL, ERBB2, FRS2, PRDX3, RHOB, KAT6A, HSPA8, PSMD3, VEGFA, PPP2R5D, MIA3, TMX1, YOD1, RAD23A, PLK1, CFL1, BTG2, ITCH, IFITM1, WFS1, PLEKHA1, ULK1, HUWE1, TNRC6B, BRK1, PKD2, ATF6, IFI44L, LY75, ISG15, BID, FANCI, FANCF, AKT1

Column: fj.201801625R.st2.docx-0-Gene_Name; fj.201801625R.st2.docx-0-Gene_Ensembl_id
Caption: and 136 genes/transcripts were reported in 2 supplemental tables, respectively (Supplemental Tables S1 and **S2**)  Click here for additional data file
Genes (133): GMFB, C2CD5, CHEK1, PLAGL2, MET, GJA1, HDAC4, MCM7, KIF2A, CRTAP, PTBP1, DEK, TACC3, MPZL1, IFT52, POLQ, ABCC6, FAIM, BRIP1, MKI67, TNKS2, MGAT5, CENPU, CDC7, SRSF9, RPA1, NOTCH2, INPP5F, PLK4, TDP1, ARF4, ESR1, RFWD3, ARHGEF18, LRRC8B, TWF1, HMGN1, LMNB1, TM4SF1, HNRNPU, MMD, RNF138, EFNB2, NETO2, UNC119B, BUB1B, TMCC1, ANP32E, PIR, ITPR3, MTX1, SNX2, G6PD, AP3S1, EXO1, OSTF1, BRCA1, SLC5A3, MYBL2, WEE1, WDHD1, FUBP1, PPP2R3B, CAD, SERP1, ZNF43, TAC1, MEA1, CDC50A, NXT2, ADAR, SMC4, OAT, CAP1, PGD, FSTL1, TFPI, HPS4, IER5, TOPBP1, DTL, ATP6V1A, TAGLN2, CDC42SE1, ASF1B, POM121, CENPF, TSPAN4, ZNF264, RBBP8, RNF38, POLR2K, CBX6, GAS2L1, LIG1, DCLRE1B, GNPTAB, CDCA8, AP1S1, PAX3, LASP1, PKMYT1, PICALM, CCND2, PPP2R1B, ACOT7, S100PBP, NELFCD, CDC25C, GMNN, BLCAP, MSH5, UTRN, DHX15, BRCA2, CHSY1, CDK4, PTMA, H3-3B, RFC3, NOTCH3, TDG, GOLGA7, GPD2, EPB41L4B, FN1, SYNCRIP, DIMT1, MDC1, POGK, TLCD3A, NUP50, EGFR

Column: fj.201801625R.nxml--Gene
Caption: Protein extraction and minimal labeling with cyanine dyes (Cy**3**)  The entire list of proteins differentially expressed in reference to protein Ac number, gene name, theoretical molecular mass, isoelectric points, and MS dataHSPB1HSPD1HSPA2HSPA5ANXA2SERPINA1PRDX2PRDX6SOD2CATGSTM2PARK7TRIM72
Genes (13): SERPINA1, PARK7, SOD2, HSPA5, PRDX2, HSPD1, GSTM2, PRDX6, CAT, HSPB1, TRIM72, HSPA2, ANXA2
